Paper: PMC5562763
Source: Rummagene, which extracts columns of genes from supplementary tables. Genes are given as human symbols even where the study used another organism, and not in the table's order.

Column: 41598_2017_Article_8623.nxml--Unnamed_0
Caption: by comparing myelinated (n = 8) and demyelinated (n = 7) MS hippocampus (Fig. **3**)  Cellular Identity of hypo- and hyper-methylated CpGs near TSS in human and mouseTSS1500AKNAEBPLFLJ42709cg05977002cg16600634cg07546139HERC6OR52M1SFRP1cg14824386cg23359714cg01074584cg00930833cg06166767HypermethylatedC22orf43LOC285830NAPEPLDNHLH2PLCH1SERPINA9SLFN13TMEM132BTTLL3WDR81
Genes (17): AGO2, BEST3, CATIP, CCL4L2, FBXW8, GATA5, INSC, ISLR2, KRTAP27-1, MGP, NXN, SCN4B, SCRT2, SDK1, SHISA2, TOP1MT, ZSCAN1
